Paper: PMC11917426
Source: Rummagene, which extracts columns of genes from supplementary tables. Genes are given as human symbols even where the study used another organism, and not in the table's order.

Column: ab-24-0547.nxml-Table_2-Hgnc_symbol
Genes (38): ABLIM1, AGAP1, APP, ATP5MC2, BRINP2, CACNA1E, CDH18, CLDN23, CTNND2, EPN3, GALNT8, HMBOX1, HMCN1, HNF4G, IL7, KCNK2, KIF27, KSR1, MOB3B, MSH2, MSI2, MTHFD1L, MTSS1, NTRK2, OSBPL1A, PLA2G4A, POT1, PTPRZ1, RNF139, ROBO1, SKAP1, SLC35F6, SLC60A1, STEAP1, TMEM132C, TNS3, VWA3A, ZNF655

Column: ab-24-0547-Supplementary-Table-1.pdf-0-Symbol
Genes (17): FAR1, LRP11, MARCKS, MEGF10, MSH2, MTHFD1L, PPP2R2B, RHOQ, SEMA6A, SLC35F6, SPOCK1, SPTAN1, SRRM3, SVEP1, TRPM3, VWA3A, ZNF655

Column: ab-24-0547-Supplementary-Table-1.pdf-1-ASXL2
Genes (8): HNF4G, IL7, MTSS1, NSMCE2, PEX2, PKIA, RNF139, ZC2HC1A

Column: ab-24-0547-Supplementary-Table-1.pdf-2-HNF4G
Genes (14): ANKS1B, ATP5MC2, DBT, GALNT8, GLG1, GSG1, HNF4G, JPH1, KCNA6, KITLG, PPP1R12A, SLC38A2, SMIM42, SNRPA

Column: ab-24-0547-Supplementary-Table-1.pdf-3--
Genes (15): BDKRB2, BMPR1B, CEMIP, ERI3, GRID2, LRRC7, NEGR1, OSBPL1A, PEAK1, PHACTR1, RIPOR2, SCMH1, SLC60A1, STEAP1, STK32B

Column: ab-24-0547-Supplementary-Table-1.pdf-4-STEAP1
Genes (7): BRINP2, CACNA1E, HMCN1, KCNK2, PLA2G4A, TPR, VWDE

Column: ab-24-0547-Supplementary-Table-1.pdf-5--_1
Genes (11): ATP5MC1, EPN3, FAM124A, FAM216B, GKAP1, HSD17B3, KIF27, MOB3B, NTRK2, SKAP1, ZNF510

Column: ab-24-0547-Supplementary-Table-1.pdf-6-EPN3
Genes (13): CLSTN2, EFHB, FGF12, KCNH8, KSR1, MED9, MSI2, ROBO1, SENP7, TOM1L1, UBP1, VPS8, ZNF385D

Column: ab-24-0547-Supplementary-Table-1.pdf-7-APP
Genes (17): ABLIM1, ADD3, AGAP1, CFAP221, CRYZL1, CTNND2, DPP10, DRC11, HMBOX1, HSPA12A, NID1, PDE9A, RHOBTB1, TIAM1, TMEM132C, TMEM26, ZRANB3

Column: ab-24-0547-Supplementary-Table-1.pdf-8--_1
Genes (9): CDH18, CLDN23, DPP6, GRM8, MTUS1, PAX1, POT1, PTPRN2, PTPRZ1
